Gene lists read by software from the paper's tables and supplementary files (Rummagene). Names were converted to human gene symbols, whatever the organism studied; row order is not kept.

Genes (12): CETN2 DDB1 ERCC1 LIG1 LIG3 PCNA POLD1 POLH POLK RAD23B XPA XPC
Column: MBI2011-542795.nxml--Mammalian_gene
Caption: of the known NER proteins have been identified by homology searches in C. elegans (**Table 2**)  Nucleotide excision repair genes in C. elegansRFC1RFC2RFC3RFC4RFC5RPA1RPA2CCNHCDK7GTF2H1GTF2H2GTF2H3GTF2H4GTF2H5MNAT1ERCC3 (XPB)ERCC2 (XPD)

Genes (15): CCNH CDK7 GTF2H1 GTF2H2 GTF2H3 GTF2H4 GTF2H5 MNAT1 RFC1 RFC2 RFC3 RFC4 RFC5 RPA1 RPA2
Column: MBI2011-542795.nxml--Unnamed_1

Paper: PMC3195855
